Paper: PMC9970095
Source: Rummagene, which extracts columns of genes from supplementary tables. Genes are given as human symbols even where the study used another organism, and not in the table's order.

Column: fimmu-14-1078310.nxml--Degree
Caption: The full names and related functions of these candidate hub genes are shown in **Table 3**  The details of the candidate hub genesCXCL8CCL2CD44ICAM1IL1ACXCR2PTPRCITGAXCSF3
Genes (20): CASP1, CCL2, CCL20, CCL22, CCR1, CD44, CSF3, CXCL1, CXCL8, CXCR2, FGF2, ICAM1, IL1A, ITGA2, ITGAX, MMP3, MX1, PTPRC, SERPINE1, STAT1

Column: fimmu-14-1078310.nxml--Radiality
Caption: The full names and related functions of these candidate hub genes are shown in **Table 3**  The details of the candidate hub genesCXCL8CCL2CD44ICAM1IL1ACXCR2PTPRCITGAXCSF3
Genes (20): CCL2, CD44, CSF3, CTLA4, CXCL8, CXCR2, FGF2, ICAM1, IL1A, IL23A, ITGAX, MMP3, NANOG, PAX5, PTPRC, SELL, SELP, SPP1, STAT1, TWIST1

Column: fimmu-14-1078310.nxml--MNC
Caption: The full names and related functions of these candidate hub genes are shown in **Table 3**  The details of the candidate hub genesCXCL8CCL2CD44ICAM1IL1ACXCR2PTPRCITGAXCSF3
Genes (20): CCL2, CCL20, CCL22, CCR1, CD44, CSF3, CTLA4, CXCL1, CXCL3, CXCL8, CXCR2, FGF2, ICAM1, IFIT2, IL1A, ITGAX, MMP3, MX1, PTPRC, STAT1

Column: fimmu-14-1078310.nxml--MCC
Caption: The full names and related functions of these candidate hub genes are shown in **Table 3**  The details of the candidate hub genesCXCL8CCL2CD44ICAM1IL1ACXCR2PTPRCITGAXCSF3
Genes (20): CCL2, CCL20, CCL22, CCR1, CD44, CSF3, CTLA4, CXCL1, CXCL3, CXCL8, CXCR2, ICAM1, IFI6, IFIT2, IL1A, ITGAX, MX1, PTPRC, SELL, STAT1

Column: fimmu-14-1078310.nxml--EPC
Caption: The full names and related functions of these candidate hub genes are shown in **Table 3**  The details of the candidate hub genesCXCL8CCL2CD44ICAM1IL1ACXCR2PTPRCITGAXCSF3
Genes (20): CCL2, CCL20, CCL22, CCR1, CD44, CSF3, CTLA4, CX3CL1, CXCL1, CXCL3, CXCL8, CXCR2, FGF2, ICAM1, IL1A, ITGAX, MMP3, PTPRC, SELL, SERPINE1

Column: fimmu-14-1078310.nxml--Gene_symbol
Caption: The full names and related functions of these candidate hub genes are shown in **Table 3**  The details of the candidate hub genesCXCL8CCL2CD44ICAM1IL1ACXCR2PTPRCITGAXCSF3
Genes (9): CCL2, CD44, CSF3, CXCL8, CXCR2, ICAM1, IL1A, ITGAX, PTPRC
